Paper: PMC9663866
Source: Rummagene, which extracts columns of genes from supplementary tables. Genes are given as human symbols even where the study used another organism, and not in the table's order.

Column: mmc1.xlsx-Table_S6-Supplementary_Table_S6_Transcription_factor_binding_score_in_differentially_accessible_regions_on_chromatin
Caption: Supplementary Tables S1–S6
Genes (85): TGIF2LX, FOXA1, FOXP2, TFCP2, TGIF2, FOXI1, FOXD2, KLF13, ZEB1, FOXO3, ZNF384, KLF4, GRHL1, FOXL1, KLF14, KLF3, TCF4, NFKB1, SOX2, FOXE1, TFEC, SNAI1, SP1, FOXP3, TGIF1, GATA6, FOXN3, FOXB1, FOXC1, FOXK2, REL, SRY, SOX10, KLF15, RELB, SCRT1, KLF16, FIGLA, FOXC2, FOXA3, KLF10, GATA5, POU5F1B, POU1F1, KLF2, TFE3, NFKB2, FOXA2, KLF6, POU2F2, GATA3, SOX14, POU3F2, SNAI2, BHLHE41, SOX13, SP9, SP3, MITF, FOXO4, POU3F1, FOXD1, FOXG1, SP4, FOXK1, PKNOX2, FOXP1, FOXF2, SP2, TGIF2LY, SNAI3, POU2F3, POU3F4, SOX4, KLF5, KLF11, SP8, RELA, SOX8, FOXO6, SOX9, GATA2, SOX15, SOX18, GRHL2
